Gene lists read by software from the paper's tables and supplementary files (Rummagene). Names were converted to human gene symbols, whatever the organism studied; row order is not kept.

Genes (5): HOXA10, HOXA5, HOXA9, CDX2, HOXD10
Column: v1.xml-Table_II-Homeobox_gene

Paper: PMC3992520
